Paper: PMC8591228
Source: Rummagene, which extracts columns of genes from supplementary tables. Genes are given as human symbols even where the study used another organism, and not in the table's order.

Column: Table_1.DOCX-0-Gene
Caption: expression based on the methods described in a previous study (Yang et al., 2020c). **Supplementary Table 1**  Click here for additional data file
Genes (5): SNRNP200 TRMT10C METTL1 GAPDH TMT1A
